Paper: PMC12854520
Source: Rummagene, which extracts columns of genes from supplementary tables. Genes are given as human symbols even where the study used another organism, and not in the table's order.

Column: ao5c05465_si_001.pdf-5-C17
Genes (7): C4A, NUCLEOLIN, TBL1XR1, C6, C5, C7, PLAC8

Column: ao5c05465_si_001.pdf-7-Atom
Genes (13): SUPT20H, H1-0, RLN2, C6, HSPB8, C12orf57, C5, C3, C2, PLAC8, C4A, C9, C7
